Paper: PMC4926300
Gene lists read by software from the paper's tables and supplementary files (Rummagene). Names were converted to human gene symbols, whatever the organism studied; row order is not kept.

Column: 13072_2016_74_MOESM4_ESM.xlsx-Sheet1-gene_assoc
Genes (61): APC2 ARHGEF19 ATG4D B3GNT3 BMPR1B C22orf42 C7orf57 CASZ1 CAVIN1 CFAP251 CFAP44 CSMD1 CYTH1 DNAAF5 ECE1 ELL F7 FANCD2OS FBXO47 FZD7 GET4 GRHL3 HKDC1 HLA-DPB1 HYAL1 ING5 ITGAL KCNAB2 KCNQ1 LHB LYSMD4 MAL2 MRM3 NDST4 NOS1AP OSBPL1A PARP4 PCDH12 PLA2G4D PRKDC RADIL RGL3 RXRA SCG5 SDCCAG8 SH2B3 SIM2 SLC15A4 SLC38A2 SLC52A3 SNED1 STPG4 STRA6 SYNPO TAL1 TBC1D16 UCN3 UPP1 WWP2 ZNF710 ZNF875

Column: 13072_2016_Article_74.nxml--Gene
Caption: regions (within 1500 bp of the transcriptional start site), 23 with the 5′ UTR, 1**6**  Top 30 gene-annotated differentially methylated regions associated with FASDHLA-DPB1SLC22A18, SLC22A18ASPPP1R2P1SLC38A2HKR1WDR52C3orf24NOS1APKCNAB2F7IFT140, TMEM204RGL3STRA6TXNRD1, EID3RNMTL1C22orf42RADILITGALZNF710PCDHA7, PCDHAC2, PCDHA12, PCDHA6, PCDHA10, PCDHA4, PCDHA11, PCDHA8, PCDHA1, PCDHA2, PCDHA9, PCDHA13, PCDHA5, PCDHAC1, PCDHA3MAL2UCN3HKDC1ARHGEF19LOC154822NDST4SNED1PRKDCCASZ1HEATR2
Genes (8): CAPN10 DES DRD4 HLA-DPB1 RASSF4 SLC38A2 SLC67A1 SLC6A3

Column: 13072_2016_Article_74.nxml--Gene_symbol_s
Genes (24): ARHGEF19 C22orf42 CASZ1 CFAP44 DNAAF5 F7 FANCD2OS HKDC1 HLA-DPB1 ITGAL KCNAB2 MAL2 MRM3 NDST4 NOS1AP PRKDC RADIL RGL3 SLC38A2 SNED1 STRA6 UCN3 ZNF710 ZNF875

Column: 13072_2016_74_MOESM6_ESM.xlsx-geneimprint_imprinted_human_gen-Gene
Genes (62): ANO1 ATP10A BLCAP CDKN1C CMKLR2 CPA4 DDC DGCR6 DGCR6L DIRAS3 DLGAP2 DLK1 DLX5 DNMT1 FAM50B GDAP1L1 GLIS3 GNAS GRB10 IGF2 IGF2R INS KCNK9 KCNQ1 KLF14 L3MBTL1 LIN28B LRRTM1 MAGEL2 MAGI2 MCTS2 MEST MKRN3 NAA60 NAP1L5 NDN NLRP2 NNAT NPAP1 NTM OSBPL5 PEG10 PEG3 PHLDA2 PLAGL1 PPP1R9A RB1 RBP5 RTL1 SGCE SGK2 SLC67A1 SNRPN SNURF TFPI2 TP73 UBE3A ZC3H12C ZDBF2 ZFAT ZIM2 ZNF597

Column: 13072_2016_74_MOESM3_ESM.xlsx-gene_counts-Genes
Genes (372): ABCA13 ABHD17C ACADM ADARB2 ADPRH AGAP1 AK5 AKR1C4 ANGPT2 ANK1 ANPEP ANXA11 ANXA13 AP2B1 APLP2 ARGLU1 ARHGAP23 ARHGAP31 ARHGEF10 ARHGEF19 ARID1B ARNT2 ASIC3 ATP10A ATP2B2 B3GNT3 B3GNT6 BANP BCL3 BEST4 BICC1 BNIP3L BRD2 BTBD7 BTNL9 C1R C1RL C1S C22orf42 C7orf57 CACHD1 CACNA1A CALCR CALD1 CALU CAPN10 CARD6 CARS2 CASZ1 CBFA2T3 CCDC134 CCDC142 CCR3 CCSER2 CD47 CDC25A CDH10 CDH13 CDK6 CDKN2D CELSR3 CFAP299 CFAP44 CHRDL2 CHRNB4 CIMIP4 CIT CLEC3A CLPTM1L COL25A1 COPZ1 COX11 COXFA4L3 CPA4 CPN1 CRHR2 CRIP2 CSF2 CTDSPL CUX1 CYP3A4 CYP46A1 DAGLB DCUN1D1 DENND2D DES DHRS13 DLEC1 DLG2 DNAAF5 DOC2A DPP6 DQX1 DRC5 DRC9 DRD4 EDIL3 EHD4 EID3 ELAVL3 ELL ELP3 EML2 ENTPD5 EPHA2 EPM2A ESRRB ETS1 EVI5L EXOC3 EXOSC9 F7 FAM135A FAM24A FANCA FBF1 FBLN7 FGF21 FN1 FOLR2 FRMD4A GABRB1 GALNTL6 GAREM2 GCKR GDF15 GET4 GFRAL GJD2 GLYCTK GNB2 GNG7 GNL1 GPBP1L1 GPX6 GREB1 GRHL3 GRM1 GRM8 GTF2H4 HAGH HAS3 HEPACAM HEPHL1 HGFAC HIPK4 HIVEP3 HKDC1 HLA-DPB1 HOMEZ HYAL1 ICAM5 IGSF11 IGSF9B INPP5A INTS7 IQSEC1 IRF2BP1 JPT1 KCNAB2 KCND3 KCNG4 KCNMB4 KCNQ4 KCTD10 KCTD16 KIF17 KIF3C KISS1R KNG1 KRT28 KRT80 LAMA2 LAMA4 LAMTOR4 LAP3 LATS1 LCE3A LCORL LIMS2 LIPH LMO3 LRP1 LRRC14 LRRK1 LTO1 LYPD5 MAD1L1 MAGOH MAL2 MAP7 MATN1 MBOAT7 MBTD1 MEF2D MEN1 MESP1 MIEF1 MRM3 MRPL14 MRPL39 MRPS2 MYO15A MYO1C MYO1G N4BP3 NANOG NCOA5 NDST4 NECAB2 NEUROD4 NFASC NFATC1 NFIX NFRKB NINJ2 NKAIN3 NKX2-6 NMS NMU NNT NOS1AP NOX5 NPLOC4 NREP NRSN1 NRXN1 NTNG2 NUP153 OCA2 OR10V1 OR52B2 OSBPL10 P2RX7 P2RY6 PAAF1 PALLD PAM PAPLN PAQR4 PATE4 PCDH9 PCDHAC2 PCDHB11 PCDHB14 PCDHB16 PCDHB3 PCDHB9 PCDHGA4 PCDHGA5 PCDHGA6 PCDHGA7 PCDHGA8 PCED1A PDIA5 PDZK1IP1 PEA15 PEX5 PGAM5 PHF13 PKD1L1 PLCB2 PLS1 PLSCR1 PNKD PPM1H PPM1L PPP1CA PRKDC PROK1 PROSER2 PRR16 PTH1R PTPRN2 RADIL RASA3 RASD2 RASSF4 RBM15B RBM19 RBM23 RBM47 RBP4 RBPJ RCC2 RGL3 RGMA RNF19A ROBO3 RUNX1 S100A7A S100A8 SAV1 SCARA3 SDK1 SEC61G SEL1L SGCZ SH3BP5 SH3GL3 SHANK1 SHANK3 SHB SIGLECL1 SLC16A6 SLC27A1 SLC38A2 SLC44A2 SLC52A3 SLC67A1 SLC6A1 SLC6A3 SLC7A2 SLC7A8 SLC8A1 SMOC2 SNAI1 SNED1 SNRPC SP8 SPATA16 SRCIN1 SRSF5 ST8SIA2 STRA6 STXBP4 SYNM TAB1 TACR1 TAL1 TBC1D16 TEKTL1 TENT5B TGFB1I1 TGM6 TIAM2 TNFRSF10D TNS3 TPRA1 TRAPPC9 TRIM10 TRIM26 TRPM4 TSPAN9 TTYH3 TXNRD1 UBE2G1 UCN3 ULK2 UPP1 UQCC1 UQCRC1 VSIG8 VWA1 WASHC4 WDR33 WDR75 WSCD2 WWOX WWP2 XYLT1 ZC3H12A ZDHHC21 ZFP42 ZNF177 ZNF23 ZNF300 ZNF426 ZNF575 ZNF683 ZNF710 ZNF875

Column: 13072_2016_74_MOESM3_ESM.xlsx-DM_Genes-HGNC_symbol
Genes (374): ABCA13 ABHD17C ACADM ADARB2 ADPRH AGAP1 AK5 AKR1C4 ANGPT2 ANK1 ANPEP ANXA11 ANXA13 AP2B1 APLP2 ARGLU1 ARHGAP23 ARHGAP31 ARHGEF10 ARHGEF19 ARID1B ARNT2 ASIC3 ATP10A ATP2B2 B3GNT3 B3GNT6 BANP BCL3 BEST4 BICC1 BNIP3L BRD2 BTBD7 BTNL9 C1R C1RL C1S C22orf42 C7orf57 CACHD1 CACNA1A CALCR CALD1 CALU CAPN10 CARD6 CARS2 CASZ1 CBFA2T3 CCDC134 CCDC142 CCR3 CCSER2 CD47 CDC25A CDH10 CDH13 CDK6 CDKN2D CELSR3 CFAP299 CFAP44 CHRDL2 CHRNB4 CIMIP4 CIT CLEC3A CLPTM1L COL25A1 COPZ1 COX11 COXFA4L3 CPA4 CPN1 CRHR2 CRIP2 CSF2 CTDSPL CUX1 CYP3A4 CYP46A1 DAGLB DCUN1D1 DENND2D DES DHRS13 DLEC1 DLG2 DNAAF5 DOC2A DPP6 DQX1 DRC5 DRC9 DRD4 EDIL3 EHD4 EID3 ELAVL3 ELL ELP3 EML2 ENTPD5 EPHA2 EPM2A ESRRB ETS1 EVI5L EXOC3 EXOSC9 F7 FAM135A FAM24A FANCA FBF1 FBLN7 FGF21 FN1 FOLR2 FRMD4A GABRB1 GALNTL6 GAREM2 GCKR GDF15 GET4 GFRAL GJD2 GLYCTK GNB2 GNG7 GNL1 GPBP1L1 GPX6 GREB1 GRHL3 GRM1 GRM8 GTF2H4 HAGH HAS3 HEPACAM HEPHL1 HGFAC HIPK4 HIVEP3 HKDC1 HLA-DPB1 HOMEZ HYAL1 ICAM5 IGSF11 IGSF9B INPP5A INTS7 IQSEC1 IRF2BP1 JPT1 KCNAB2 KCND3 KCNG4 KCNMB4 KCNQ4 KCTD10 KCTD16 KIF17 KIF3C KISS1R KNG1 KRT28 KRT80 LAMA2 LAMA4 LAMTOR4 LAP3 LATS1 LCE3A LCORL LIMS2 LIPH LMO3 LRP1 LRRC14 LRRK1 LTO1 LYPD5 MAD1L1 MAGOH MAL2 MAP7 MATN1 MBOAT7 MBTD1 MEF2D MEN1 MESP1 MIEF1 MRM3 MRPL14 MRPL39 MRPS2 MYO15A MYO1C MYO1G N4BP3 NANOG NCOA5 NDST4 NECAB2 NEUROD4 NFASC NFATC1 NFIX NFRKB NINJ2 NKAIN3 NKX2-6 NMS NMU NNT NOS1AP NOX5 NPLOC4 NREP NRSN1 NRXN1 NTNG2 NUP153 OCA2 OR10V1 OR52B2 OSBPL10 P2RX7 P2RY6 PAAF1 PALLD PAM PAPLN PAQR4 PATE4 PCDH9 PCDHAC2 PCDHB11 PCDHB14 PCDHB16 PCDHB3 PCDHB9 PCDHGA4 PCDHGA5 PCDHGA6 PCDHGA7 PCDHGA8 PCED1A PDIA5 PDZK1IP1 PEA15 PEX5 PGAM5 PHF13 PKD1L1 PLCB2 PLS1 PLSCR1 PNKD PPM1H PPM1L PPP1CA PRKDC PROK1 PROSER2 PRR16 PTH1R PTPRN2 RADIL RASA3 RASD2 RASSF4 RBM15B RBM19 RBM23 RBM47 RBP4 RBPJ RCC2 RGL3 RGMA RNF19A ROBO3 RUNX1 S100A7A S100A8 SAV1 SCARA3 SDK1 SEC61G SEL1L SGCZ SH3BP5 SH3GL3 SHANK1 SHANK3 SHB SIGLECL1 SLC16A6 SLC27A1 SLC38A2 SLC44A2 SLC52A3 SLC67A1 SLC6A1 SLC6A3 SLC7A2 SLC7A8 SLC8A1 SMOC2 SNAI1 SNED1 SNRPC SP8 SPATA16 SRCIN1 SRSF5 ST8SIA2 STRA6 STXBP4 SYNM TAB1 TACR1 TAL1 TBC1D16 TEKTL1 TENT5B TGFB1I1 TGM6 TIAM2 TMEM272 TMEM8B TNFRSF10D TNS3 TPRA1 TRAPPC9 TRIM10 TRIM26 TRPM4 TSPAN9 TTYH3 TXNRD1 UBE2G1 UCN3 ULK2 UPP1 UQCC1 UQCRC1 VSIG8 VWA1 WASHC4 WDR33 WDR75 WSCD2 WWOX WWP2 XYLT1 ZC3H12A ZDHHC21 ZFP42 ZNF177 ZNF23 ZNF300 ZNF426 ZNF575 ZNF683 ZNF710 ZNF875

Column: 13072_2016_74_MOESM3_ESM.xlsx-DM_Genes-Alias
Genes (13): ARHGAP31 ASIC3 CCSER2 CIMIP4 GAREM2 GET4 LAMTOR4 NREP PCED1A PROSER2 SIGLECL1 SLC52A3 TAB1
